Gene lists read by software from the paper's tables and supplementary files (Rummagene). Names were converted to human gene symbols, whatever the organism studied; row order is not kept.

Genes (36): AARS1, ARHGEF10, BSCL2, CTDP1, DCTN1, DNM2, EGR2, ELP1, FGD4, FIG4, GAN, GDAP1, GJB1, HSPB1, HSPB8, IGHMBP2, KIF1B, LITAF, LMNA, MFN2, MPZ, MTMR2, NDRG1, NGF, NTRK1, PLEKHG5, PMP22, PRPS1, PRX, SBF2, SETX, SLC12A6, SOX10, SPTLC1, TRPV4, YARS1
Column: v1.xml-TABLE-Gene

Paper: PMC3066289
